Paper: PMC6125361
Source: Rummagene, which extracts columns of genes from supplementary tables. Genes are given as human symbols even where the study used another organism, and not in the table's order.

Column: 41598_2018_Article_31592.nxml--Gene
Caption: ROC curve analysis was used to obtain appropriate cut-off values for **1**  Analysis results of 9 genes by Cox proportional hazards regression modelHR (95% CI)USP2DCAF4PMLPRKNRAB40BRNF187SH3RF1TRAF3TRIM2
Genes (9): USP2, RNF187, RAB40B, TRIM2, DCAF4, PML, SH3RF1, TRAF3, PRKN
